Source: Rummagene, which extracts columns of genes from supplementary tables. Genes are given as human symbols even where the study used another organism, and not in the table's order.

Genes (44): MAP7, SCIMP, SWAP70, ADRB2, PROK2, ST6GALNAC3, TIMM8A, GPAT2, PDK1, CRISP2, EOMES, SMCHD1, TCAF2, IGFBP3, GSTM1, AOAH, PTPRN2, TPR, SLC22A23, COL24A1, ACVR1C, DUSP16, WDR86, NFE2, BBS9, KANK1, NEFL, TRIO, NKX1-1, CCR4, B3GALNT1, XRRA1, ZC3HAV1, NLRC5, ZNF311, MRTFB, PATJ, SLC2A5, DUSP4, ITLN1, VN1R4, TTC3, FAM13A, EPB41L5
Column: fcimb-07-00461.nxml--Nearby_gene_symbol
Caption: potential using two prediction software programs, CPAT and CPC. The coding potentials of ENST00000421645, ENST000004295**3**  Sixty-two differentially expressed lncRNAs were selected for validation of their coding potential using two prediction software programs, CPAT and CPCSMCHD1SLC2A5LOC79999NKX1-1MAP7EOMESADRB2ST6GALNAC3TPRAP000349.1ACVR1CTCRDV2FAM115CTTC3SWAP70GPAT2COL24A1ITLN1XRRA1DUSP16KIAA0125MKL2CCR4PROK2B3GALNT1FAM13ATRIOSLC22A23ZNF311BBS9AOAHIGFBP3CRISP2DUSP4TIMM8ASCIMPVN1R4AGAP10EPB41L5NFE2GSTM1NEFLWDR86PTPRN2INADLNLRC5PDK1ZC3HAV1KANK1

Paper: PMC5682391
